Paper: PMC3766266 (part 105 of 105)
Gene lists read by software from the paper's tables and supplementary files (Rummagene). Names were converted to human gene symbols, whatever the organism studied; row order is not kept.

Column: 1476-4598-12-70-S6.xlsx-c2_all_v3_1_symbols_7ARACNE_FAe-Unnamed_1502
Genes (7): AK9, ATP6V0E2, CHD1, GOLGB1, HHLA2, POLH, SEC61B

Column: 1476-4598-12-70-S6.xlsx-c2_all_v3_1_symbols_7ARACNE_FAe-Unnamed_1503
Genes (7): ATG9B, CAPZA1, FRK, KCNT1, MTMR9, PPP2R1B, SSH3

Column: 1476-4598-12-70-S6.xlsx-c2_all_v3_1_symbols_7ARACNE_FAe-Unnamed_1504
Genes (7): C5orf63, COMMD8, G6PD, HOXD10, TP53I13, TSPYL4, WDR86

Column: 1476-4598-12-70-S6.xlsx-c2_all_v3_1_symbols_7ARACNE_FAe-Unnamed_1505
Genes (7): AIMP1, CHFR, CRACR2A, CRYGN, CSNK2A1, DLX4, TSPYL1

Column: 1476-4598-12-70-S6.xlsx-c2_all_v3_1_symbols_7ARACNE_FAe-Unnamed_1506
Genes (6): ERI2, MRPL3, NUP43, ROS1, VWA5A, YTHDF1

Column: 1476-4598-12-70-S6.xlsx-c2_all_v3_1_symbols_7ARACNE_FAe-Unnamed_1507
Genes (7): APOOL, CIMIP1, FAM184A, NEK9, RMND5A, SHH, SLC35A5

Column: 1476-4598-12-70-S6.xlsx-c2_all_v3_1_symbols_7ARACNE_FAe-Unnamed_1508
Genes (6): GSR, MOB4, NUBP1, PIP4P1, PTPRK, TSPAN31

Column: 1476-4598-12-70-S6.xlsx-c2_all_v3_1_symbols_7ARACNE_FAe-Unnamed_1509
Genes (6): CEP57, DEFB103B, OR2A4, PSMD6, RNF130, RRP15

Column: 1476-4598-12-70-S6.xlsx-c2_all_v3_1_symbols_7ARACNE_FAe-Unnamed_1510
Genes (7): AIM2, ARSB, CTAGE4, DCN, EIF4A2, GATA4, KRT80

Column: 1476-4598-12-70-S6.xlsx-c2_all_v3_1_symbols_7ARACNE_FAe-Unnamed_1511
Genes (7): ALKBH1, GORASP1, GYPB, LPL, MRRF, RAP2A, STX7

Column: 1476-4598-12-70-S6.xlsx-c2_all_v3_1_symbols_7ARACNE_FAe-Unnamed_1512
Genes (7): MFSD11, NOP14, NPM2, PSG3, SLC19A1, TAAR2, TMEM72

Column: 1476-4598-12-70-S6.xlsx-c2_all_v3_1_symbols_7ARACNE_FAe-Unnamed_1513
Genes (5): COX17, FGF17, VAMP1, ZBTB43, ZC3HAV1

Column: 1476-4598-12-70-S6.xlsx-c2_all_v3_1_symbols_7ARACNE_FAe-Unnamed_1514
Genes (7): ALDH8A1, CCT8, GMPR, PDLIM2, SPRED2, TAX1BP1, TRIM16

Column: 1476-4598-12-70-S6.xlsx-c2_all_v3_1_symbols_7ARACNE_FAe-Unnamed_1515
Genes (7): BBOF1, IFNGR1, INO80D, PTRH2, SLC25A37, USP19, YES1

Column: 1476-4598-12-70-S6.xlsx-c2_all_v3_1_symbols_7ARACNE_FAe-Unnamed_1516
Genes (6): ADAMDEC1, KATNA1, NOSIP, NUP153, RPP40, TCTN1

Column: 1476-4598-12-70-S6.xlsx-c2_all_v3_1_symbols_7ARACNE_FAe-Unnamed_1517
Genes (7): CNKSR1, HECTD1, MTRF1L, RAB11B, SCARA3, SLC25A5, SNRPF

Column: 1476-4598-12-70-S6.xlsx-c2_all_v3_1_symbols_7ARACNE_FAe-Unnamed_1518
Genes (7): CASKIN2, LYPLAL1, PADI1, RPL18A, SERAC1, SLC25A46, ZNF703

Column: 1476-4598-12-70-S6.xlsx-c2_all_v3_1_symbols_7ARACNE_FAe-Unnamed_1519
Genes (7): DHFR, DRC1, DYNLT1, LETM2, PHLDB2, PNISR, PPIH

Column: 1476-4598-12-70-S6.xlsx-c2_all_v3_1_symbols_7ARACNE_FAe-Unnamed_1520
Genes (7): ADAM18, ADH1B, LGALS9, SLC4A3, SLC6A7, SUMO3, TAGAP

Column: 1476-4598-12-70-S6.xlsx-c2_all_v3_1_symbols_7ARACNE_FAe-Unnamed_1521
Genes (7): BTC, IDO1, NDE1, NPTXR, P4HTM, PTDSS1, SOD2

Column: 1476-4598-12-70-S6.xlsx-c2_all_v3_1_symbols_7ARACNE_FAe-Unnamed_1522
Genes (6): BCAS2, CILK1, IDO2, LDLR, THRAP3, TSNAXIP1

Column: 1476-4598-12-70-S6.xlsx-c2_all_v3_1_symbols_7ARACNE_FAe-Unnamed_1523
Genes (6): LFNG, NCAPD2, PRPF31, SNTG1, TENT4A, TRA2B

Column: 1476-4598-12-70-S6.xlsx-c2_all_v3_1_symbols_7ARACNE_FAe-Unnamed_1524
Genes (7): ARF3, ECE2, MARCHF10, RP1, RSPH10B, SEMA3F, TRUB2

Column: 1476-4598-12-70-S6.xlsx-c2_all_v3_1_symbols_7ARACNE_FAe-Unnamed_1525
Genes (7): C1GALT1, DTX3, KLK11, MED1, SLC61A1, TMEM68, UTP18

Column: 1476-4598-12-70-S6.xlsx-c2_all_v3_1_symbols_7ARACNE_FAe-Unnamed_1526
Genes (7): BACC1, CHD7, CHEK1, EPCIP, GCHFR, GLCCI1, XRCC5

Column: 1476-4598-12-70-S6.xlsx-c2_all_v3_1_symbols_7ARACNE_FAe-Unnamed_1527
Genes (7): ABCC6, AXIN1, COMP, EIF2AK2, HDAC9, MBD2, RRS1

Column: 1476-4598-12-70-S6.xlsx-c2_all_v3_1_symbols_7ARACNE_FAe-Unnamed_1528
Genes (6): EIF1AX, FBXO11, GPNMB, GTPBP8, MRPL34, PREX2

Column: 1476-4598-12-70-S6.xlsx-c2_all_v3_1_symbols_7ARACNE_FAe-Unnamed_1529
Genes (7): CLDN15, IGF2BP3, IRF7, KLHDC9, NOP16, POP1, PPP4R3A

Column: 1476-4598-12-70-S6.xlsx-c2_all_v3_1_symbols_7ARACNE_FAe-Unnamed_1530
Genes (6): CTHRC1, DNAJB12, GTF2H1, PHEX, SHC1, UMPS

Column: 1476-4598-12-70-S6.xlsx-c2_all_v3_1_symbols_7ARACNE_FAe-Unnamed_1531
Genes (7): AOPEP, ARPC4, FERRY3, IL13RA1, PKHD1L1, TAX1BP1, TBC1D9

Column: 1476-4598-12-70-S6.xlsx-c2_all_v3_1_symbols_7ARACNE_FAe-Unnamed_1532
Genes (7): ANKIB1, COL14A1, CREB5, ERI3, RALGAPB, STIMATE, TREX1

Column: 1476-4598-12-70-S6.xlsx-c2_all_v3_1_symbols_7ARACNE_FAe-Unnamed_1533
Genes (6): AVL9, FNDC4, GML, ITGA7, KIAA2013, TACR3

Column: 1476-4598-12-70-S6.xlsx-c2_all_v3_1_symbols_7ARACNE_FAe-Unnamed_1534
Genes (7): BMPER, DTNA, DUOX1, PLD1, POLE2, TGFBI, TIGD5

Column: 1476-4598-12-70-S6.xlsx-c2_all_v3_1_symbols_7ARACNE_FAe-Unnamed_1535
Genes (6): CD84, FOXD1, HRK, MAPK15, NMI, ZNF706

Column: 1476-4598-12-70-S6.xlsx-c2_all_v3_1_symbols_7ARACNE_FAe-Unnamed_1536
Genes (7): CDK13, GAB1, GPT, OPHN1, PAK2, PLA2G5, RAN

Column: 1476-4598-12-70-S6.xlsx-c2_all_v3_1_symbols_7ARACNE_FAe-Unnamed_1537
Genes (6): C7, GRAMD4, METTL22, MPHOSPH10, SEC14L4, ZNF517

Column: 1476-4598-12-70-S6.xlsx-c2_all_v3_1_symbols_7ARACNE_FAe-Unnamed_1538
Genes (5): RNASEH1, SSR1, TAF5, USP51, ZFHX4

Column: 1476-4598-12-70-S6.xlsx-c2_all_v3_1_symbols_7ARACNE_FAe-Unnamed_1539
Genes (7): CBFB, CNPPD1, EFNA5, IKZF1, PRAG1, RAB13, RUNX1

Column: 1476-4598-12-70-S6.xlsx-c2_all_v3_1_symbols_7ARACNE_FAe-Unnamed_1540
Genes (6): BUB1B, CFAP46, CIB1, DEFB109B, DNAJC4, TMLHE

Column: 1476-4598-12-70-S6.xlsx-c2_all_v3_1_symbols_7ARACNE_FAe-Unnamed_1541
Genes (6): CD1C, DPYSL2, LONRF1, SAAL1, SAXO6, ZNF679

Column: 1476-4598-12-70-S6.xlsx-c2_all_v3_1_symbols_7ARACNE_FAe-Unnamed_1542
Genes (6): ABCA8, C15orf40, EFNB1, FOXN3, MSR1, RNF13

Column: 1476-4598-12-70-S6.xlsx-c2_all_v3_1_symbols_7ARACNE_FAe-Unnamed_1543
Genes (7): ARHGAP17, C1QTNF12, CD48, FBLN1, FGF20, GTF2IRD1, LRRC4

Column: 1476-4598-12-70-S6.xlsx-c2_all_v3_1_symbols_7ARACNE_FAe-Unnamed_1544
Genes (7): CASTOR2, DIP2A, FFAR2, HR, KLRB1, PAX5, WDFY3

Column: 1476-4598-12-70-S6.xlsx-c2_all_v3_1_symbols_7ARACNE_FAe-Unnamed_1545
Genes (7): CACNA1G, CCDC146, EEF1AKMT1, FARSA, MRAP2, PHYHIP, VPS4B

Column: 1476-4598-12-70-S6.xlsx-c2_all_v3_1_symbols_7ARACNE_FAe-Unnamed_1546
Genes (7): LRRC8C, PEBP4, RPL31, RSBN1L, TPT1, TRA2A, TUBA4A

Column: 1476-4598-12-70-S6.xlsx-c2_all_v3_1_symbols_7ARACNE_FAe-Unnamed_1547
Genes (6): EBF2, FBXO21, FMO2, GNAI1, PSMC4, UBE2L3

Column: 1476-4598-12-70-S6.xlsx-c2_all_v3_1_symbols_7ARACNE_FAe-Unnamed_1548
Genes (7): ADH6, AKAP9, CACFD1, FADS1, PCGF1, TEX15, TUBGCP4

Column: 1476-4598-12-70-S6.xlsx-c2_all_v3_1_symbols_7ARACNE_FAe-Unnamed_1549
Genes (6): EYA4, KLK13, PURG, SERTAD3, TBC1D9B, VPS50

Column: 1476-4598-12-70-S6.xlsx-c2_all_v3_1_symbols_7ARACNE_FAe-Unnamed_1550
Genes (7): CCL23, CUL4A, ELANE, MKS1, NKX6-3, VPS72, ZNF655

Column: 1476-4598-12-70-S6.xlsx-c2_all_v3_1_symbols_7ARACNE_FAe-Unnamed_1551
Genes (7): ANK1, DIDO1, INAVA, NCOR1, NUP214, STAG3, XPO6

Column: 1476-4598-12-70-S6.xlsx-c2_all_v3_1_symbols_7ARACNE_FAe-Unnamed_1552
Genes (7): AGFG2, DKK4, GTF2H1, NEURL4, PGAP6, RABGAP1L, S100A8

Column: 1476-4598-12-70-S6.xlsx-c2_all_v3_1_symbols_7ARACNE_FAe-Unnamed_1553
Genes (6): ARPC2, COL3A1, MOSPD3, PRDM14, RXRG, WDFY2

Column: 1476-4598-12-70-S6.xlsx-c2_all_v3_1_symbols_7ARACNE_FAe-Unnamed_1554
Genes (7): ADSS2, EYA1, HBP1, PARL, SELL, SPCS3, TTC22

Column: 1476-4598-12-70-S6.xlsx-c2_all_v3_1_symbols_7ARACNE_FAe-Unnamed_1555
Genes (7): ATG2B, GJB1, LSMEM1, MID1IP1, PMP2, RNH1, SLC16A1

Column: 1476-4598-12-70-S6.xlsx-c2_all_v3_1_symbols_7ARACNE_FAe-Unnamed_1556
Genes (7): ADNP2, CNGB3, COA5, CTRL, GARIN1B, SCGB1A1, ZNF736

Column: 1476-4598-12-70-S6.xlsx-c2_all_v3_1_symbols_7ARACNE_FAe-Unnamed_1557
Genes (7): AKR1B10, GPX3, NSL1, OSGIN2, RASAL1, RPL3, STMN1

Column: 1476-4598-12-70-S6.xlsx-c2_all_v3_1_symbols_7ARACNE_FAe-Unnamed_1558
Genes (6): ADIRF, ATP8B1, COASY, FANCA, SCD, TAS2R3

Column: 1476-4598-12-70-S6.xlsx-c2_all_v3_1_symbols_7ARACNE_FAe-Unnamed_1559
Genes (7): ASXL3, EWSR1, KCNV1, STAT6, TAS2R4, UBE2V1, USP34

Column: 1476-4598-12-70-S6.xlsx-c2_all_v3_1_symbols_7ARACNE_FAe-Unnamed_1560
Genes (7): ARHGEF37, ARID1A, CTAGE6, CYCS, CYP51A1, KMT2C, SNTB1

Column: 1476-4598-12-70-S6.xlsx-c2_all_v3_1_symbols_7ARACNE_FAe-Unnamed_1561
Genes (6): CYB561D2, HSPBAP1, IARS2, NOLC1, OC90, TGFB1

Column: 1476-4598-12-70-S6.xlsx-c2_all_v3_1_symbols_7ARACNE_FAe-Unnamed_1562
Genes (7): BBX, CNTNAP2, COL22A1, FNBP1, LRRC27, MS4A2, ZDHHC11

Column: 1476-4598-12-70-S6.xlsx-c2_all_v3_1_symbols_7ARACNE_FAe-Unnamed_1563
Genes (7): DMRT2, GIMAP4, H1-10, HAT1, NDC80, PMF1, REPIN1

Column: 1476-4598-12-70-S6.xlsx-c2_all_v3_1_symbols_7ARACNE_FAe-Unnamed_1564
Genes (7): ABCC1, ELSPBP1, MORN3, PDGFA, PEX5, TPD52L3, ZNF212

Column: 1476-4598-12-70-S6.xlsx-c2_all_v3_1_symbols_7ARACNE_FAe-Unnamed_1565
Genes (7): ADAMTSL1, B3GNT6, NFKB1, PHYKPL, SRGN, TIPRL, ZNF12

Column: 1476-4598-12-70-S6.xlsx-c2_all_v3_1_symbols_7ARACNE_FAe-Unnamed_1566
Genes (7): ARHGAP11A, DUSP1, EPRS1, GAB1, MTAP, RPL36A, SELENOS

Column: 1476-4598-12-70-S6.xlsx-c2_all_v3_1_symbols_7ARACNE_FAe-Unnamed_1567
Genes (7): AHCTF1, ANKMY2, AP3B1, DNAJB5, RPS17, SEC11A, SLC27A1

Column: 1476-4598-12-70-S6.xlsx-c2_all_v3_1_symbols_7ARACNE_FAe-Unnamed_1568
Genes (7): AGR2, DENND11, DIAPH2, GAB2, TESK1, UBE2C, ZNF445

Column: 1476-4598-12-70-S6.xlsx-c2_all_v3_1_symbols_7ARACNE_FAe-Unnamed_1569
Genes (5): CHAC2, ITPK1, MSL3, SLC2A1, TMEM8B

Column: 1476-4598-12-70-S6.xlsx-c2_all_v3_1_symbols_7ARACNE_FAe-Unnamed_1570
Genes (7): CCNI, GLIPR2, HOXA2, PLEKHF2, PRMT8, PTBP1, RAB27B

Column: 1476-4598-12-70-S6.xlsx-c2_all_v3_1_symbols_7ARACNE_FAe-Unnamed_1571
Genes (6): CDKL2, FRMPD1, HOXA4, PDSS1, TNFRSF11B, TXNDC12

Column: 1476-4598-12-70-S6.xlsx-c2_all_v3_1_symbols_7ARACNE_FAe-Unnamed_1572
Genes (7): AEBP2, HOXA5, MSMB, MYBL2, OGG1, RASGRP3, SPATA31A7

Column: 1476-4598-12-70-S6.xlsx-c2_all_v3_1_symbols_7ARACNE_FAe-Unnamed_1573
Genes (7): GCNT1, ITPR1, MAFF, MR1, NOD1, RPUSD4, ZCWPW1

Column: 1476-4598-12-70-S6.xlsx-c2_all_v3_1_symbols_7ARACNE_FAe-Unnamed_1574
Genes (7): NUDCD3, NXNL2, PILRA, POLA1, PSMB2, RGS19, ZNF677

Column: 1476-4598-12-70-S6.xlsx-c2_all_v3_1_symbols_7ARACNE_FAe-Unnamed_1575
Genes (6): CARD19, HMGCR, LARGE1, NEIL1, RSF1, SH2B3

Column: 1476-4598-12-70-S6.xlsx-c2_all_v3_1_symbols_7ARACNE_FAe-Unnamed_1576
Genes (6): ARPC3, ATXN10, CGGBP1, IGFBP3, PLIN3, PRKCZ

Column: 1476-4598-12-70-S6.xlsx-c2_all_v3_1_symbols_7ARACNE_FAe-Unnamed_1577
Genes (7): LILRA5, LYPD6B, MAP3K4, MYG1, OR13F1, TNS3, UHRF1

Column: 1476-4598-12-70-S6.xlsx-c2_all_v3_1_symbols_7ARACNE_FAe-Unnamed_1578
Genes (6): ANAPC4, F2RL3, H2AJ, TMEM38B, TRIO, WDR45

Column: 1476-4598-12-70-S6.xlsx-c2_all_v3_1_symbols_7ARACNE_FAe-Unnamed_1579
Genes (7): DUSP26, ERV3-1, HNRNPU, HSDL2, IGFBP5, TLL1, ZFP36L2

Column: 1476-4598-12-70-S6.xlsx-c2_all_v3_1_symbols_7ARACNE_FAe-Unnamed_1580
Genes (7): AP3D1, BCL7B, BSPRY, IPO5, RUNDC3B, ST3GAL4, ZFAND2A

Column: 1476-4598-12-70-S6.xlsx-c2_all_v3_1_symbols_7ARACNE_FAe-Unnamed_1581
Genes (7): ANKH, ATP10D, CLDN3, POLDIP2, PWP2, TMEM61, ZNF618

Column: 1476-4598-12-70-S6.xlsx-c2_all_v3_1_symbols_7ARACNE_FAe-Unnamed_1582
Genes (7): ANTXR2, COL27A1, FBXO15, GSAP, MUC1, THOC2, UCHL3

Column: 1476-4598-12-70-S6.xlsx-c2_all_v3_1_symbols_7ARACNE_FAe-Unnamed_1583
Genes (7): ATP1B3, CAV2, HIPK2, METRNL, ORM1, SEMA3E, TMEM126A

Column: 1476-4598-12-70-S6.xlsx-c2_all_v3_1_symbols_7ARACNE_FAe-Unnamed_1584
Genes (5): BCAT2, DNAH10, DSCC1, IL12RB1, PAFAH1B3

Column: 1476-4598-12-70-S6.xlsx-c2_all_v3_1_symbols_7ARACNE_FAe-Unnamed_1585
Genes (7): CDK6, HK2, PER2, PHF20, PPP3CC, TLR4, ZNF839

Column: 1476-4598-12-70-S6.xlsx-c2_all_v3_1_symbols_7ARACNE_FAe-Unnamed_1586
Genes (7): AARSD1, MAOB, PDIA6, PDK4, PTGS1, RAD51AP1, SYNM

Column: 1476-4598-12-70-S6.xlsx-c2_all_v3_1_symbols_7ARACNE_FAe-Unnamed_1587
Genes (7): CCDC39, CYP3A5, GPATCH4, MFAP1, OR1L3, OXSR1, WNT5A

Column: 1476-4598-12-70-S6.xlsx-c2_all_v3_1_symbols_7ARACNE_FAe-Unnamed_1588
Genes (6): CNOT3, CRB2, GIGYF1, LNPK, SPAG7, TNFRSF9

Column: 1476-4598-12-70-S6.xlsx-c2_all_v3_1_symbols_7ARACNE_FAe-Unnamed_1589
Genes (7): ADGRD2, BTBD6, CDT1, CLDN15, NSMCE2, SELENOH, SNTA1

Column: 1476-4598-12-70-S6.xlsx-c2_all_v3_1_symbols_7ARACNE_FAe-Unnamed_1590
Genes (7): COQ8A, CSNK2A2, DDX18, FPGS, KMT5B, RASA4, TEKT1

Column: 1476-4598-12-70-S6.xlsx-c2_all_v3_1_symbols_7ARACNE_FAe-Unnamed_1591
Genes (7): C3orf18, CTU2, HLTF, HSD3B7, NAPEPLD, SLC27A4, WNT9A

Column: 1476-4598-12-70-S6.xlsx-c2_all_v3_1_symbols_7ARACNE_FAe-Unnamed_1592
Genes (7): CHM, CSK, FMO5, NRL, PRRX2, SOCS7, TMEM168

Column: 1476-4598-12-70-S6.xlsx-c2_all_v3_1_symbols_7ARACNE_FAe-Unnamed_1593
Genes (7): CDK2, HYDIN, ITIH4, PPP1CC, PUM2, SAMTOR, TOR1B

Column: 1476-4598-12-70-S6.xlsx-c2_all_v3_1_symbols_7ARACNE_FAe-Unnamed_1594
Genes (7): GPR37, IL22RA1, PTPA, RAB22A, RPL12, SLC30A6, SPACA9

Column: 1476-4598-12-70-S6.xlsx-c2_all_v3_1_symbols_7ARACNE_FAe-Unnamed_1595
Genes (7): DAPK3, FAM133B, GCC1, LYL1, OLFM1, POLR1B, RPP40

Column: 1476-4598-12-70-S6.xlsx-c2_all_v3_1_symbols_7ARACNE_FAe-Unnamed_1596
Genes (7): GATB, KDM7A, KLF2, LPCAT1, OBP2A, PRP4K, STK24

Column: 1476-4598-12-70-S6.xlsx-c2_all_v3_1_symbols_7ARACNE_FAe-Unnamed_1597
Genes (5): GLB1L, LCN9, RAD23B, SOX9, TFAP4

Column: 1476-4598-12-70-S6.xlsx-c2_all_v3_1_symbols_7ARACNE_FAe-Unnamed_1598
Genes (7): AJM1, DUOX2, ERBB4, NOTCH2, OR2A7, PMAIP1, TPK1

Column: 1476-4598-12-70-S6.xlsx-c2_all_v3_1_symbols_7ARACNE_FAe-Unnamed_1599
Genes (7): ASB7, DNA2, LCN12, MROH8, NME4, RGCC, SMARCD3

Column: 1476-4598-12-70-S6.xlsx-c2_all_v3_1_symbols_7ARACNE_FAe-Unnamed_1600
Genes (7): ATP6V0A4, CASK, CYSRT1, IGSF6, MAST2, MYO1A, ZNF596

Column: 1476-4598-12-70-S6.xlsx-c2_all_v3_1_symbols_7ARACNE_FAe-Unnamed_1601
Genes (5): HNRNPU, MACROD1, MYOM2, PRPF31, WDR26

Column: 1476-4598-12-70-S6.xlsx-c2_all_v3_1_symbols_7ARACNE_FAe-Unnamed_1602
Genes (7): ASIC1, CDCA7, GMCL1, IFNW1, MSRA, POU6F1, TRIP4

Column: 1476-4598-12-70-S6.xlsx-c2_all_v3_1_symbols_7ARACNE_FAe-Unnamed_1603
Genes (6): CHEK1, FBXL8, GOSR1, IFITM1, LCP1, MTMR9

Column: 1476-4598-12-70-S6.xlsx-c2_all_v3_1_symbols_7ARACNE_FAe-Unnamed_1604
Genes (6): CUL2, DEFB135, HIBCH, NUP160, RAB17, TUSC1

Column: 1476-4598-12-70-S6.xlsx-c2_all_v3_1_symbols_7ARACNE_FAe-Unnamed_1605
Genes (6): ATOSB, CSNK1G3, ELOVL6, HAT1, RRAGC, SLC27A4

Column: 1476-4598-12-70-S6.xlsx-c2_all_v3_1_symbols_7ARACNE_FAe-Unnamed_1606
Genes (6): DNAJA2, G6PC2, GTF2F2, PCM1, TAF1D, TMEM40

Column: 1476-4598-12-70-S6.xlsx-c2_all_v3_1_symbols_7ARACNE_FAe-Unnamed_1607
Genes (7): ALDH1A1, APOC4, BMP1, PIK3IP1, TGFB1, TTI2, ZNF106

Column: 1476-4598-12-70-S6.xlsx-c2_all_v3_1_symbols_7ARACNE_FAe-Unnamed_1608
Genes (7): CYP4B1, FGF8, IFIT5, POLR3D, RIMOC1, TRPM6, ZDHHC13

Column: 1476-4598-12-70-S6.xlsx-c2_all_v3_1_symbols_7ARACNE_FAe-Unnamed_1609
Genes (7): ADGRL4, ATRX, CARNMT1, ELK1, KHDC1L, PPP3CC, TPX2

Column: 1476-4598-12-70-S6.xlsx-c2_all_v3_1_symbols_7ARACNE_FAe-Unnamed_1610
Genes (7): BUD31, EIF1AX, MYCT1, SIRT2, SLC25A37, SLC28A3, ZBTB20

Column: 1476-4598-12-70-S6.xlsx-c2_all_v3_1_symbols_7ARACNE_FAe-Unnamed_1611
Genes (7): BNIP3L, DAZAP1, HDDC2, JADE1, LPL, SPATA31C1, ZSWIM6

Column: 1476-4598-12-70-S6.xlsx-c2_all_v3_1_symbols_7ARACNE_FAe-Unnamed_1612
Genes (7): AP3S1, ASPN, HMBOX1, HOATZ, NOP2, PHOX2B, PPIL4

Column: 1476-4598-12-70-S6.xlsx-c2_all_v3_1_symbols_7ARACNE_FAe-Unnamed_1613
Genes (7): BAP1, EFHD2, ERCC6L2, HEMGN, IL6, RBPMS, SMC5

Column: 1476-4598-12-70-S6.xlsx-c2_all_v3_1_symbols_7ARACNE_FAe-Unnamed_1614
Genes (7): ACAA1, ARHGAP39, CORO2A, EZH1, PLEKHA2, SMC3, ZNF236

Column: 1476-4598-12-70-S6.xlsx-c2_all_v3_1_symbols_7ARACNE_FAe-Unnamed_1615
Genes (7): CDH4, HTRA4, NFKB1, NUP50, PPP3R2, RGS22, ZDHHC6

Column: 1476-4598-12-70-S6.xlsx-c2_all_v3_1_symbols_7ARACNE_FAe-Unnamed_1616
Genes (7): ADAM32, ATP5MJ, CELF1, GPRC5B, SLC39A11, SPAG8, TXNDC8

Column: 1476-4598-12-70-S6.xlsx-c2_all_v3_1_symbols_7ARACNE_FAe-Unnamed_1617
Genes (7): EVPL, HLA-DOA, NREP, OR2K2, POLB, POLR3K, PRKAR2A

Column: 1476-4598-12-70-S6.xlsx-c2_all_v3_1_symbols_7ARACNE_FAe-Unnamed_1618
Genes (6): FUT3, IFNAR2, PSMB8, SEPTIN2, SMIM19, TUBGCP4

Column: 1476-4598-12-70-S6.xlsx-c2_all_v3_1_symbols_7ARACNE_FAe-Unnamed_1619
Genes (7): COL4A3, HNRNPK, IDH3A, OR1N1, RASSF1, RGS20, SPG7

Column: 1476-4598-12-70-S6.xlsx-c2_all_v3_1_symbols_7ARACNE_FAe-Unnamed_1620
Genes (5): BCL7B, BZW1, IRF3, ST6GALNAC6, TOB2

Column: 1476-4598-12-70-S6.xlsx-c2_all_v3_1_symbols_7ARACNE_FAe-Unnamed_1621
Genes (7): ADHFE1, DYNC1H1, NADK, NFIB, PIP5KL1, TAF9, UST

Column: 1476-4598-12-70-S6.xlsx-c2_all_v3_1_symbols_7ARACNE_FAe-Unnamed_1622
Genes (7): ASB6, ATF7IP, BAG5, CRKL, GDAP1, MTMR2, PCYT1A

Column: 1476-4598-12-70-S6.xlsx-c2_all_v3_1_symbols_7ARACNE_FAe-Unnamed_1623
Genes (7): AGK, BCL2L15, EIF4E2, GABBR1, LSS, UCK1, ZC2HC1A

Column: 1476-4598-12-70-S6.xlsx-c2_all_v3_1_symbols_7ARACNE_FAe-Unnamed_1624
Genes (7): AK8, CA13, CD96, DELE1, EPC2, SLC35F2, UBE2G1

Column: 1476-4598-12-70-S6.xlsx-c2_all_v3_1_symbols_7ARACNE_FAe-Unnamed_1625
Genes (7): CA2, FAM107A, HNRNPD, OBP2B, POLR2D, SMIM11, SOCS3

Column: 1476-4598-12-70-S6.xlsx-c2_all_v3_1_symbols_7ARACNE_FAe-Unnamed_1626
Genes (7): ACTR3, ARID4B, CTSO, IDNK, LOXL4, NECAB1, SARDH

Column: 1476-4598-12-70-S6.xlsx-c2_all_v3_1_symbols_7ARACNE_FAe-Unnamed_1627
Genes (7): CDC16, CTTN, FCN1, LYST, PYCARD, RIMS2, TTC7A

Column: 1476-4598-12-70-S6.xlsx-c2_all_v3_1_symbols_7ARACNE_FAe-Unnamed_1628
Genes (7): CASP3, LY6E, RBM18, SOHLH1, SYK, TAF12, TENT5B

Column: 1476-4598-12-70-S6.xlsx-c2_all_v3_1_symbols_7ARACNE_FAe-Unnamed_1629
Genes (7): LHX3, LIG1, MAP2K2, OR4F21, PITPNB, RDH10, USP7

Column: 1476-4598-12-70-S6.xlsx-c2_all_v3_1_symbols_7ARACNE_FAe-Unnamed_1630
Genes (7): CADM4, CYB5B, GINS3, IRF5, LCN15, SNRK, TDRP

Column: 1476-4598-12-70-S6.xlsx-c2_all_v3_1_symbols_7ARACNE_FAe-Unnamed_1631
Genes (7): CASD1, MFHAS1, RBBP8, RNF208, SNAPC2, TPO, VIPAS39

Column: 1476-4598-12-70-S6.xlsx-c2_all_v3_1_symbols_7ARACNE_FAe-Unnamed_1632
Genes (7): ARFGAP2, DOCK5, ENTPD8, POLE2, RORB, RPS24, SOX7

Column: 1476-4598-12-70-S6.xlsx-c2_all_v3_1_symbols_7ARACNE_FAe-Unnamed_1633
Genes (7): CSF2RA, ELK3, GIP, GNAQ, MTUS1, PXK, SLC13A1

Column: 1476-4598-12-70-S6.xlsx-c2_all_v3_1_symbols_7ARACNE_FAe-Unnamed_1634
Genes (7): APTX, ARSH, MBOAT2, POLR3G, PSD3, VPS54, ZNF574

Column: 1476-4598-12-70-S6.xlsx-c2_all_v3_1_symbols_7ARACNE_FAe-Unnamed_1635
Genes (6): BTK, FRMPD4, HAPLN2, KRT40, REEP4, ZNF704

Column: 1476-4598-12-70-S6.xlsx-c2_all_v3_1_symbols_7ARACNE_FAe-Unnamed_1636
Genes (7): ABCC2, EXOSC8, NSMCE4A, NUFIP1, TLR8, TNFRSF10B, WBP4

Column: 1476-4598-12-70-S6.xlsx-c2_all_v3_1_symbols_7ARACNE_FAe-Unnamed_1637
Genes (6): EMID1, FGGY, HDAC3, SCARB2, TNFRSF10D, TXNRD3

Column: 1476-4598-12-70-S6.xlsx-c2_all_v3_1_symbols_7ARACNE_FAe-Unnamed_1638
Genes (7): CFAP47, CMKLR2, CYB561, FBXW11, HSP90AA1, PCMTD1, TNFRSF10A

Column: 1476-4598-12-70-S6.xlsx-c2_all_v3_1_symbols_7ARACNE_FAe-Unnamed_1639
Genes (7): FABP5, INTS9, LPAR5, LUC7L2, NYX, SERTAD2, ZNF195

Column: 1476-4598-12-70-S6.xlsx-c2_all_v3_1_symbols_7ARACNE_FAe-Unnamed_1640
Genes (7): ABCC10, B9D2, KIF13B, MTMR12, NAA10, PORCN, R3HCC1L

Column: 1476-4598-12-70-S6.xlsx-c2_all_v3_1_symbols_7ARACNE_FAe-Unnamed_1641
Genes (6): CELA1, GLOD5, MARCHF4, MCM3AP, NELFA, USP3

Column: 1476-4598-12-70-S6.xlsx-c2_all_v3_1_symbols_7ARACNE_FAe-Unnamed_1642
Genes (6): DDX39A, LRRIQ3, MAN2A2, MGME1, MORF4L2, PAGE4

Column: 1476-4598-12-70-S6.xlsx-c2_all_v3_1_symbols_7ARACNE_FAe-Unnamed_1643
Genes (7): DRC8, ELOVL5, FOXM1, PLAT, RANBP1, SOX2, USP27X

Column: 1476-4598-12-70-S6.xlsx-c2_all_v3_1_symbols_7ARACNE_FAe-Unnamed_1644
Genes (7): DCTD, INHBB, MYOD1, PCMTD1, PTGS1, SIM2, XAGE2

Column: 1476-4598-12-70-S6.xlsx-c2_all_v3_1_symbols_7ARACNE_FAe-Unnamed_1645
Genes (7): NCK1, PRKRA, RB1CC1, SEPTIN6, TBC1D19, TLN1, XAGE1A

Column: 1476-4598-12-70-S6.xlsx-c2_all_v3_1_symbols_7ARACNE_FAe-Unnamed_1646
Genes (6): EXT1, GATA4, NOP10, PAGE5, RPL27, USP22

Column: 1476-4598-12-70-S6.xlsx-c2_all_v3_1_symbols_7ARACNE_FAe-Unnamed_1647
Genes (6): D2HGDH, GJB1, NAMPT, PDE7A, PFKFB2, SMG8

Column: 1476-4598-12-70-S6.xlsx-c2_all_v3_1_symbols_7ARACNE_FAe-Unnamed_1648
Genes (7): AP1G1, DDI2, DSC3, NHSL2, NUSAP1, SLC51A, TRPA1

Column: 1476-4598-12-70-S6.xlsx-c2_all_v3_1_symbols_7ARACNE_FAe-Unnamed_1649
Genes (7): BEST4, CDC6, HNRNPA3, P2RX3, POU3F4, SLC10A5, SNAPIN

Column: 1476-4598-12-70-S6.xlsx-c2_all_v3_1_symbols_7ARACNE_FAe-Unnamed_1650
Genes (7): AAR2, APPBP2, PIGB, SLC35A3, SNX16, TP53INP2, ZNF711

Column: 1476-4598-12-70-S6.xlsx-c2_all_v3_1_symbols_7ARACNE_FAe-Unnamed_1651
Genes (7): AZIN1, FAM133A, FARP2, NT5C, PABIR1, RBIS, RBM18

Column: 1476-4598-12-70-S6.xlsx-c2_all_v3_1_symbols_7ARACNE_FAe-Unnamed_1652
Genes (6): ARID4B, CFAP418, GMPS, HES1, MANBA, TNMD

Column: 1476-4598-12-70-S6.xlsx-c2_all_v3_1_symbols_7ARACNE_FAe-Unnamed_1653
Genes (7): ANKRD46, FBF1, GPRASP2, HMGCL, PDSS1, RNF138, UBE2D3

Column: 1476-4598-12-70-S6.xlsx-c2_all_v3_1_symbols_7ARACNE_FAe-Unnamed_1654
Genes (6): ARL2BP, CA5B, COG1, NOP14, TCEAL3, ZNF706

Column: 1476-4598-12-70-S6.xlsx-c2_all_v3_1_symbols_7ARACNE_FAe-Unnamed_1655
Genes (6): ARHGAP4, CDC5L, DIDO1, H2BW2, PHF21A, RRM2B

Column: 1476-4598-12-70-S6.xlsx-c2_all_v3_1_symbols_7ARACNE_FAe-Unnamed_1656
Genes (6): FAM219B, ICE1, LRP12, NSFL1C, PAK3, SFTPC

Column: 1476-4598-12-70-S6.xlsx-c2_all_v3_1_symbols_7ARACNE_FAe-Unnamed_1657
Genes (5): ANGPT1, CTH, MYO10, NEIL1, TYROBP

Column: 1476-4598-12-70-S6.xlsx-c2_all_v3_1_symbols_7ARACNE_FAe-Unnamed_1658
Genes (6): GRIA3, MLLT10, RERE, TADA1, TNFRSF11B, TP53

Column: 1476-4598-12-70-S6.xlsx-c2_all_v3_1_symbols_7ARACNE_FAe-Unnamed_1659
Genes (6): FBXO32, PLCE1, PROSER1, QSOX1, SH2D1A, VCAM1

Column: 1476-4598-12-70-S6.xlsx-c2_all_v3_1_symbols_7ARACNE_FAe-Unnamed_1660
Genes (6): ACLY, CKB, GSDMC, HMGA2, PRR32, TGIF1

Column: 1476-4598-12-70-S6.xlsx-c2_all_v3_1_symbols_7ARACNE_FAe-Unnamed_1661
Genes (5): BPNT1, OCRL, PTBP3, RECQL5, TMX3

Column: 1476-4598-12-70-S6.xlsx-c2_all_v3_1_symbols_7ARACNE_FAe-Unnamed_1662
Genes (6): CEP57L1, DHX32, EEF1D, IFT74, SASH3, SMC1A

Column: 1476-4598-12-70-S6.xlsx-c2_all_v3_1_symbols_7ARACNE_FAe-Unnamed_1663
Genes (6): ADD3, BCORL1, DMKN, NCAPG2, TEX30, ZFTRAF1

Column: 1476-4598-12-70-S6.xlsx-c2_all_v3_1_symbols_7ARACNE_FAe-Unnamed_1664
Genes (5): CXADR, DDA1, LRRC24, MAB21L2, PABIR3

Column: 1476-4598-12-70-S6.xlsx-c2_all_v3_1_symbols_7ARACNE_FAe-Unnamed_1665
Genes (6): CFAP20DC, FHL1, IL17RC, MRPL39, SSR2, ZNF250

Column: 1476-4598-12-70-S6.xlsx-c2_all_v3_1_symbols_7ARACNE_FAe-Unnamed_1666
Genes (6): ADGRG4, ATF6, DOCK8, NDUFS5, SERPINB6, SLC19A1

Column: 1476-4598-12-70-S6.xlsx-c2_all_v3_1_symbols_7ARACNE_FAe-Unnamed_1667
Genes (6): BRS3, COA7, NCKAP1L, PLPP6, SMC4, TMEM254

Column: 1476-4598-12-70-S6.xlsx-c2_all_v3_1_symbols_7ARACNE_FAe-Unnamed_1668
Genes (6): CASC3, CRYBG3, LURAP1L, SOX13, SPANXN1, VIPR1

Column: 1476-4598-12-70-S6.xlsx-c2_all_v3_1_symbols_7ARACNE_FAe-Unnamed_1669
Genes (6): GCLC, HSFX1, IFNK, SMAGP, TMEM144, UBL4A

Column: 1476-4598-12-70-S6.xlsx-c2_all_v3_1_symbols_7ARACNE_FAe-Unnamed_1670
Genes (6): CCDC170, IFT27, MAGEA9, NUDT2, POLR1D, SH3RF1

Column: 1476-4598-12-70-S6.xlsx-c2_all_v3_1_symbols_7ARACNE_FAe-Unnamed_1671
Genes (6): ATP2B3, NCAPD3, RECK, RXRB, SEPTIN10, WDR13

Column: 1476-4598-12-70-S6.xlsx-c2_all_v3_1_symbols_7ARACNE_FAe-Unnamed_1672
Genes (5): CNTNAP3, DUSP9, FBXO22, IARS1, PDGFRB

Column: 1476-4598-12-70-S6.xlsx-c2_all_v3_1_symbols_7ARACNE_FAe-Unnamed_1673
Genes (5): EDAR, KAT6A, MMAB, PCYT2, SRPK3

Column: 1476-4598-12-70-S6.xlsx-c2_all_v3_1_symbols_7ARACNE_FAe-Unnamed_1674
Genes (5): OPN1MW2, RAB22A, RNF141, RNMT, STAG3

Column: 1476-4598-12-70-S6.xlsx-c2_all_v3_1_symbols_7ARACNE_FAe-Unnamed_1676
Genes (6): ANXA6, GATM, MAGEB2, PCSK5, PEBP1, SPRY3

Column: 1476-4598-12-70-S6.xlsx-c2_all_v3_1_symbols_7ARACNE_FAe-Unnamed_1677
Genes (6): COQ7, DAPK1, P2RY8, TADA3, TFDP1, ZNF439

Column: 1476-4598-12-70-S6.xlsx-c2_all_v3_1_symbols_7ARACNE_FAe-Unnamed_1679
Genes (5): FBXO45, HSPA8, MAP7D2, SORBS1, WWP2

Column: 1476-4598-12-70-S6.xlsx-c2_all_v3_1_symbols_7ARACNE_FAe-Unnamed_1680
Genes (5): HABP4, IGSF22, POLR1B, RAB18, TIPRL

Column: 1476-4598-12-70-S6.xlsx-c2_all_v3_1_symbols_7ARACNE_FAe-Unnamed_1681
Genes (6): CACNA1F, GSK3B, HS2ST1, MSLN, NIPSNAP3A, SH3BGRL

Column: 1476-4598-12-70-S6.xlsx-c2_all_v3_1_symbols_7ARACNE_FAe-Unnamed_1682
Genes (6): ARG2, C22orf23, FSD1L, IPO9, POMK, SHROOM4

Column: 1476-4598-12-70-S6.xlsx-c2_all_v3_1_symbols_7ARACNE_FAe-Unnamed_1683
Genes (6): ATF2, DTX3L, IQSEC2, MPP7, SLC12A7, ZNF618

Column: 1476-4598-12-70-S6.xlsx-c2_all_v3_1_symbols_7ARACNE_FAe-Unnamed_1684
Genes (5): CARMIL1, CASP7, CD1D, CNTRL, UNC13B

Column: 1476-4598-12-70-S6.xlsx-c2_all_v3_1_symbols_7ARACNE_FAe-Unnamed_1685
Genes (6): EIF3B, EIF3C, GSN, ITIH6, NFE2L2, RAVER1

Column: 1476-4598-12-70-S6.xlsx-c2_all_v3_1_symbols_7ARACNE_FAe-Unnamed_1686
Genes (6): ADSS2, CD163L1, NUP58, PAGE3, PPP6R3, STOM

Column: 1476-4598-12-70-S6.xlsx-c2_all_v3_1_symbols_7ARACNE_FAe-Unnamed_1687
Genes (6): AQP4, DAB2IP, FADS3, MRPL12, SPIN3, TXNL4A

Column: 1476-4598-12-70-S6.xlsx-c2_all_v3_1_symbols_7ARACNE_FAe-Unnamed_1688
Genes (5): ACRV1, ARRB2, KLF3, OR1K1, SPIN2B

Column: 1476-4598-12-70-S6.xlsx-c2_all_v3_1_symbols_7ARACNE_FAe-Unnamed_1690
Genes (6): BCL9, CERCAM, KCNJ15, P2RY4, PLEKHA5, SLC38A1

Column: 1476-4598-12-70-S6.xlsx-c2_all_v3_1_symbols_7ARACNE_FAe-Unnamed_1691
Genes (6): BMP10, GATAD2A, IL2RG, PKN3, TCTA, TMEM121

Column: 1476-4598-12-70-S6.xlsx-c2_all_v3_1_symbols_7ARACNE_FAe-Unnamed_1692
Genes (6): ADSS1, CCDC50, DOLPP1, EPHA4, PLCG2, RTL3

Column: 1476-4598-12-70-S6.xlsx-c2_all_v3_1_symbols_7ARACNE_FAe-Unnamed_1694
Genes (5): BEX1, CD19, MSN, PLPP7, RPS19

Column: 1476-4598-12-70-S6.xlsx-c2_all_v3_1_symbols_7ARACNE_FAe-Unnamed_1696
Genes (5): ARL6IP5, CFAP77, GLYATL1, RAD51AP1, TEX13A

Column: 1476-4598-12-70-S6.xlsx-c2_all_v3_1_symbols_7ARACNE_FAe-Unnamed_1697
Genes (5): DDX5, GTF3C4, MORC4, PLP2, SIPA1L1

Column: 1476-4598-12-70-S6.xlsx-c2_all_v3_1_symbols_7ARACNE_FAe-Unnamed_1699
Genes (5): HECTD1, KCNT1, SHKBP1, SNX4, TENM1

Column: 1476-4598-12-70-S6.xlsx-c2_all_v3_1_symbols_7ARACNE_FAe-Unnamed_1703
Genes (5): AP1G1, CT45A5, NME1, PSIP1, RBM20

Column: 1476-4598-12-70-S6.xlsx-c2_all_v3_1_symbols_7ARACNE_FAe-Unnamed_1704
Genes (5): C6, CCDC117, MAP4K5, MLLT3, SOX3

Column: 1476-4598-12-70-S6.xlsx-c2_all_v3_1_symbols_7ARACNE_FAe-Unnamed_1706
Genes (5): CDKN2A, FYN, MAGEC2, RCAN3, TTC39C

Column: 1476-4598-12-70-S6.xlsx-c2_all_v3_1_symbols_7ARACNE_FAe-Unnamed_1707
Genes (5): CDKN2B, CFAP43, CYB5R4, MYL6B, SLITRK4

Column: 1476-4598-12-70-S6.xlsx-c2_all_v3_1_symbols_7ARACNE_FAe-Unnamed_1709
Genes (5): B4GALT1, EXOSC1, FRMD4B, GABRA3, ZNF750

Column: 1476-4598-12-70-S6.xlsx-c2_all_v3_1_symbols_7ARACNE_FAe-Unnamed_1710
Genes (5): B3GNT3, BAG1, GMNN, MAP3K7, PDZD4

Column: 1476-4598-12-70-S6.xlsx-c2_all_v3_1_symbols_7ARACNE_FAe-Unnamed_1711
Genes (5): L1CAM, LRP11, RBL2, SFXN4, SPATA31G1

Column: 1476-4598-12-70-S6.xlsx-c2_all_v3_1_symbols_7ARACNE_FAe-Unnamed_1713
Genes (5): ATP1A2, CTAG2, MZB1, RAB35, TMEM135

Column: 1476-4598-12-70-S6.xlsx-c2_all_v3_1_symbols_7ARACNE_FAe-Unnamed_1714
Genes (5): DDX3Y, DYNLT1, KLF9, MAP3K5, NT5C2

Column: 1476-4598-12-70-S6.xlsx-c2_all_v3_1_symbols_7ARACNE_FAe-Unnamed_1715
Genes (5): ATL3, NMRK1, RBMY1A1, SPATA4, XPO7

Column: 1476-4598-12-70-S6.xlsx-c2_all_v3_1_symbols_7ARACNE_FAe-Unnamed_1722
Genes (5): C5, CFHR1, MMGT1, OXNAD1, TSTD1

Column: 1476-4598-12-70-S6.xlsx-c2_all_v3_1_symbols_7ARACNE_FAe-Unnamed_1723
Genes (5): AMBRA1, MEIS1, PCDHA2, PIK3CD, RPL12

Column: 1476-4598-12-70-S6.xlsx-c2_all_v3_1_symbols_7ARACNE_FAe-Unnamed_1725
Genes (5): CYP39A1, NUDT2, RAB7B, STAG1, ZER1
